Paper: PMC3203338
Source: Rummagene, which extracts columns of genes from supplementary tables. Genes are given as human symbols even where the study used another organism, and not in the table's order.

Column: 1476-511X-10-173-S1.DOC-0-Gene
Caption: in a total volume of 20 μl. After dilution with 20 μl of water, **1**  Additional file 1QRT-PCR primers. Primers used in this study  Click here for file
Genes (9): ITGB3, IRS2, TP53INP1, MT-CO2, CCND1, IRS1, KRAS, BCL2, SIRT1

Column: 1476-511X-10-173.nxml--GENE
Caption: of the differentially expressed miRNAs in response to PUFA treatment were apoptotic genes (Table **3**)  Genes having roles in apoptosis as targets of the differentially expressed miRNAs in response to PUFA treatmentSMNDC1NGFRKRASCOX2BBC3ITM2BDPF2SIRT1EP300YARSPDCD1NLRP3SGMS1CTNNB1NDUFS1BDNFAPI5ZMAT3BAG4SGPP1
Genes (17): RYBP, ELMO2, DAPK1, BAG4, SLK, BBC3, TNFRSF21, TP53INP1, EGLN3, SGMS1, APP, FASTK, PAK2, E2F1, AHR, PPARD, UBE4B

Column: 1476-511X-10-173.nxml--GENE_1
Genes (17): IRS2, TNFRSF19, PDCD4, IRS1, RTKN, JADE1, ITGB3, IL1A, SIRT1, CADM1, PDE1B, DYRK2, SGPP1, RASSF5, DDIT4, TP53INP1, BBC3

Column: 1476-511X-10-173.nxml--GENE_2
Genes (20): MT-CO2, BBC3, SGMS1, SIRT1, PDCD1, SGPP1, DPF2, ITM2B, BAG4, ZMAT3, API5, NLRP3, BDNF, CTNNB1, SMNDC1, EP300, NGFR, KRAS, YARS1, NDUFS1
